Paper: PMC8500981
Gene lists read by software from the paper's tables and supplementary files (Rummagene). Names were converted to human gene symbols, whatever the organism studied; row order is not kept.

Column: JCMM-25-9460.nxml--Name
Caption: selected genes was obtained from NCBI website. The primer sequences are summarized in Table **1**  Human and Toxoplasma gondii primers used to investigate their expressions by RT‐PCR and qRT‐PCRFOXO1FAF1IFNβISG15ISG56GAPDHSAG1
Genes (5): FAF1, FOXO1, GAPDH, IFIT1, ISG15
